Source: Rummagene, which extracts columns of genes from supplementary tables. Genes are given as human symbols even where the study used another organism, and not in the table's order.

Genes (6): RASSF10, RASSF4, RASSF5, RASSF6, RASSF7, RASSF8
Column: 1476-4598-11-40.nxml--Gene
Caption: methylation was most commonly observed in RASSF7 (eight out of nine cell lines methylated), RASSF**5**  Information of theRASSFgenes studied in relation to tumorigenesisRASSF1ARASSF2RASSF4RASSF5RASSF6RASSF7RASSF8RASSF10

Genes (8): RASSF1, RASSF2, RASSF3, RASSF4, RASSF5, RASSF6, RASSF7, RASSF8
Column: 1476-4598-11-40.nxml--Unnamed_0

Genes (8): RASSF1, RASSF10, RASSF2, RASSF4, RASSF5, RASSF6, RASSF7, RASSF8
Column: 1476-4598-11-40.nxml--Symbol

Paper: PMC3493266
